Paper: PMC2854570
Source: Rummagene, which extracts columns of genes from supplementary tables. Genes are given as human symbols even where the study used another organism, and not in the table's order.

Column: JBB2010-737385.nxml--Affected_process
Caption: we will discuss in more detail the mutations found in this class of genes. **Table 1**  Genes involved in the biogenesis or maintenance of multiple OXPHOS complexes and implicated in mitochondrial disordersCombined OXPHOS deficiencies with normal complex II activities aMtDNA replicationPOLG2C10orf2Nucleotide synthesis and transportTK2TYMPSLC25A4SLC25A3SUCLG1SUCLA2RRM2BMPV17Mt translation2 mitochondrial rRNA genesGFM1TSFMTUFMMRPS16MRPS22PUS1TRMUDARS2RARS2Other combined OXPHOS deficiencies bMt protein importDNAJC19Mt membrane biogenesis and maintenanceOPA1MFN2DNM1LMt protein processing and quality control
Genes (22): OPA1, MFN2, MPV17, RRM2B, MRPS16, PUS1, SUCLG1, TYMP, DARS2, DNM1L, SLC25A3, SLC25A4, DNAJC19, TUFM, RARS2, POLG2, TSFM, MRPS22, SUCLA2, GFM1, TK2, TRMU
